Paper: PMC11592932
Gene lists read by software from the paper's tables and supplementary files (Rummagene). Names were converted to human gene symbols, whatever the organism studied; row order is not kept.

Column: cancers-16-03763.nxml-Table_1-Gene_Name
Genes (8): CDK6, CDK2, CCND2, RPS11, CCND1, CDK1, CCNB1, CCNB2
